Paper: PMC3751789
Source: Rummagene, which extracts columns of genes from supplementary tables. Genes are given as human symbols even where the study used another organism, and not in the table's order.

Column: 1755-1536-6-15-S1.docx-1-Suface_markers
Caption: and vascular smooth muscle cells in lungs of NG2DsRedBAC transgenic mice (in Additional file **1**)  Additional file 1Figure S1. CD146 expression in lung. Figure S2. CD146 is a lineage-specific cell surface marker of NG2-positive pericytes and vascular smooth muscle cells in lung. Figure S3. FACS gating strategy. Figure S4. CD49e and Sca-1 are not expressed in mesothelial cells. Figure S5. Expression levels of α-SMA, Col1A1, CD49e, and lineage-specific cell surface markers in myofibroblasts in lung with IPF. Figure S6. Increased expression levels of P4ha3 in many cell types in bleomycin-injured lungs. Table S1. Antibodies used. Table S2. Details of 114 genes for cell surface markers. Table S3. Details of genes for collagen, collagen synthesis enzymes, and chemokines. Table S4. Raw qRT-PCR data of genes for collagen and collagen synthesis enzymes of the different cell types. Table S5. Raw qRT-PCR data of chemokine genes of the different cell types  Click here for file
Genes (49): CD36, ITGA1, CD44, ITGA6, ITGB3, CD9, SEMA4D, TNFRSF8, CD86, ICAM1, CD93, CD14, ANPEP, CD34, CD72, SELL, SELE, ITGA5, CD24, CD81, ITGB2, CD28, C5AR1, SPN, CD47, CD38, ITGB1, ICAM2, TFRC, CD22, CD48, CD70, CD40, SELP, ITGAE, CD27, FCER2, FAS, DPP4, THY1, CD53, KLRD1, NT5E, CR2, CD80, CD69, PTPRC, CD55, ITGAV

Column: 1755-1536-6-15-S1.docx-2-Suface_markers
Genes (53): IL7R, ICOSLG, TNFSF4, KIT, CXCR4, CD200, CSF1R, CD40LG, CD180, TNFRSF4, MRC1, CD244, IL6R, PDCD1, TNFSF10, LAG3, VCAM1, CCR3, LAMP2, TNFRSF9, FLT3, CTLA4, ITGB4, LAMP1, IL2RB, IFNGR1, CCR7, TNFRSF11A, CD276, BSG, ICOS, FASLG, TNFSF11, TLR4, IL4R, CD274, CD207, SLAMF1, TNFRSF1A, TNFRSF10B, SELPLG, PROM1, TNFSF8, IL1R2, PDCD1LG2, TNFRSF12A, TLR2, BST1, TLR3, CCR5, IL12RB1, IL10RA, IL3RA

Column: 1755-1536-6-15.nxml--Gene
Caption: with low Ct value were compared between linneg cells of bleomycin-injured lungs at day 1**2**  Identification of cell surface markers distinguishing myofibroblasts and fibroblastsCD49eCD44CD29CD140bCD147CD120aCD140aCD107aCD47CD81CD119CD54Sca-1
Genes (10): IFNGR1, LAMP1, ITGA5, CD81, CD44, BSG, CD47, ITGB1, TNFRSF1A, ICAM1

Column: 1755-1536-6-15.nxml--Gene_1
Genes (21): CD200, LAMP2, ITGB2, ANPEP, TFRC, CD55, ITGA1, CD36, CD14, CD40, CD24, FAS, CD34, LAG3, IL6R, ICOSLG, TLR4, CD276, THY1, TNFRSF10B, CXCR4

Column: 1755-1536-6-15.nxml--Gene_2
Genes (22): KIT, ITGB3, IL3RA, CD180, SEMA4D, BST1, TLR3, C5AR1, TNFSF8, ICAM2, CD80, PTPRC, ITGA6, CD274, IL1R2, TLR2, NT5E, CD93, PROM1, CSF1R, SPN, DPP4

Column: 1755-1536-6-15.nxml--Gene_3
Genes (22): IL7R, SELPLG, CD27, CCR5, CD22, TNFRSF11A, TNFRSF4, CD28, ITGAE, CCR7, CD53, IL2RB, IL10RA, ITGB4, TNFSF4, SELP, TNFRSF9, TNFSF10, SELE, SLAMF1, CD244, CD86

Column: 1755-1536-6-15.nxml--Gene_4
Genes (21): TNFRSF8, CD70, ICOS, KLRD1, PDCD1, PDCD1LG2, CCR3, FASLG, FCER2, CD48, TNFSF11, IL12RB1, SELL, CD72, FLT3, CD207, CTLA4, CD69, CD40LG, CR2, CD38
